Gene lists read by software from the paper's tables and supplementary files (Rummagene). Names were converted to human gene symbols, whatever the organism studied; row order is not kept.

Genes (348): TNFAIP3, MAP3K14, ITGB2, RNASEH2B, RAC2, TMC8, RNASEH2A, LIG1, POLD2, ADAR, FPR1, CTC1, STAT3, PARN, LAT, STXBP2, RIGI, IFNAR2, UNC93B1, TCN2, STN1, ICOSLG, BTK, G6PD, NSMCE3, TNFRSF1A, IKBKB, ERBIN, XIAP, C4A, C1QC, IL2RA, RAG1, CD40, EPG5, TRAF3IP2, TMC6, CYBC1, POLE2, FAS, TNFRSF13B, BLNK, IRF8, NHP2, IRF9, BACH2, PRF1, SMARCD2, CYBA, TERT, DNASE1, SAMHD1, HYOU1, MSN, NCF1, CSF2RB, IL2RG, CDC42, CD19, RIPK1, IGLL1, CARD11, CSF3R, PSMB9, RAG2, IRF7, PIK3CD, USP18, STAT5B, LAMTOR2, POLR3C, FCGR3A, FAT4, PSMB4, RNF31, POMP, NLRP3, CIITA, SBDS, RNF168, CD55, IFNGR1, PNP, CD79B, C1QB, C1QA, DCLRE1B, ADA2, CD3D, C8B, EXTL3, SLC46A1, SEMA3E, THBD, C7, C5, RELB, PRKCD, RELA, NLRC4, WRAP53, PSMA3, CDCA7, MCM4, LCK, VPS13B, FAAP24, DOCK8, CEBPE, NLRP1, ZAP70, CTLA4, CD247, PMS2, CLPB, GINS1, CARD14, ADGRE2, TTC7A, PSTPIP1, TREX1, ELANE, CD81, NOP10, DNMT3B, DCLRE1C, NCSTN, IRAK1, PSMG2, FOXP3, IL1RN, IL21R, TGFBR1, ARHGEF1, MSH6, TNFRSF13C, CD3G, IL7R, MASP2, NFAT5, ITPKB, COPA, IL17RC, CD79A, ITCH, PTEN, C3, NCOR2, POLA1, NLRP12, IL21, AIRE, PSMB10, DNASE1L3, CR2, CHD7, CASP10, DKC1, C1R, STING1, WAS, CTPS1, SLC29A3, CD3E, ICOS, ARPC1B, AK2, IFIH1, STX11, POLR3A, RORC, SKIC2, CFB, RTEL1, TIRAP, CSF2RA, CD46, TYK2, IL10RB, TBX1, IRF2BP2, HELLS, UNC13D, MTHFD1, NHEJ1, SLC39A7, SLC35C1, DNASE2, BCL10, FERMT3, PTPRC, TNFRSF9, WIPF1, KMT2A, IL36RN, FCHO1, IL12RB2, IRAK4, POLD1, TICAM1, JAK3, BCL11B, INO80, DNAJC21, RBCK1, TBK1, SH3KBP1, MS4A1, SRP54, SHARPIN, SEC61A1, LPIN2, IL2RB, LACC1, C8G, ATM, CFH, ATP6AP1, HAVCR2, TGFB1, WDR1, IL12RB1, GATA2, POLE, C8A, FOXN1, PSENEN, C4B, STAT1, TCF3, NFKB2, CIB1, ZBTB24, SLC37A4, MEFV, NCF2, FADD, SAMD9, TNFSF12, KDM6A, DBR1, FASLG, POLR3F, IKBKG, IL6R, NFE2L2, CFI, NBN, ACP5, CCBE1, DOCK2, ZNF341, TPP1, VPS45, NCF4, C2, STIM1, RFX5, CYBB, ORAI1, PDGFRB, BLOC1S6, PGM3, KMT2D, CD8A, CFTR, MOGS, TRAF3, ADA, IL17F, TRIM22, RNASEH2C, CFP, SH3BP2, STK4, STAT2, LIG4, IKZF1, CD59, TAPBP, ALPI, TOP2B, ERCC6L2, C9, IL10, SKIC3, SLC7A7, TGFBR2, CASP8, OAS1, G6PC3, IL6ST, RASGRP1, USB1, RFXANK, TRNT1, IL17RA, SMARCAL1, CARD9, TFRC, C1S, SERPING1, UNG, IFNAR1, CORO1A, FCN3, REL, OTULIN, CTSC, C6, PIK3R1, IL23R, PEPD, TAP2, MYSM1, CD40LG, SPPL2A, LYST, AP3D1, MRTFA, ACTB, SAMD9L, AP1S3, TNFRSF4, CFD, TAP1, LRBA, PSMB8, SP110, CXCR4, MAGT1, IFNGR2, EFL1, RFXAP, RAB27A, RHOH, FERMT1, JAK1, JAGN1, ISG15, NFKBIA, TLR3, HAX1, IRF3, GFI1, PSEN1, MYD88, NFKB1
Column: Table_2.xlsx-tab_suppl-Supplemental_Table_2_Genes_analyzed_in_patients_with_MIS-C
Caption: a panel of 386 genes related to autoimmune diseases, autoinflammation and primary immunodeficiencies ( **Supplemental Table 2**)  Click here for additional data file

Genes (31): MEFV, UNG, PRKDC, NCF1, TTC7A, NLRP1, PSTPIP1, CFH, SEMA3E, PRF1, LRBA, MCM4, CFI, KMT2D, IFIH1, FCN3, MALT1, CLPB, ATM, DOCK8, LIG4, NOD2, DNAJC21, PIK3R1, TFRC, TNFRSF13B, ADAR, C8A, PEPD, IKBKG, SLC37A4
Column: Table_3.xlsx-Risultati-Unnamed_3
Caption: immunodeficiencies, autoimmune and inflammatory diseases ( Supplementary Table 2 ) in 30 MIS-C patients. **Supplemental Table 3**  Click here for additional data file

Paper: PMC9574022
